Paper: PMC5688663 (part 3 of 8)
Source: Rummagene, which extracts columns of genes from supplementary tables. Genes are given as human symbols even where the study used another organism, and not in the table's order.

Column: 13059_2017_1349_MOESM3_ESM.xlsx-xCell_signatures_txt-Unnamed_17
Caption: and innate immunity cells, hematopoietic progenitors, epithelial cells, and extracellular matrix cells (Additional file **3**)  The 489 cell type gene signatures. (XLSX 417 kb)
Genes (268): ABCC2, ACE, ADM2, AHSP, ALDH1A2, APOA1, APOA2, APOC1, APOC3, APOE, ARHGEF15, ATG2B, BAIAP3, BCKDK, BTNL8, CAMK2B, CCDC121, CCL13, CCL22, CCR4, CCR5, CD180, CD72, CD79A, CDC50B, CDK7, CEACAM4, CEACAM7, CENPF, CHGB, CHRNG, CIAPIN1, CKM, CLEC10A, CLTA, CMKLR1, CNGA3, CNR2, COL14A1, COL5A1, COL6A2, COL6A3, COPA, COPB1, COX8A, CRH, CRISPLD2, CRYBB3, CSNK1G2, CSNK1G3, CSTF1, CTNNA1, CX3CR1, CYBB, DAXX, DHX16, DIAPH1, DNAJB1, DNASE1, DNASE2B, DOK5, DPP6, DR1, DYNC1LI2, EBF2, EIF2B2, EIF3E, EIF3G, ELL, ELN, ERAL1, ERBB3, ERN1, ETF1, ETV3, FBXL8, FBXW4, FDX1, FGF7, FGFBP1, FGG, FMO2, FOLR2, FOXG1, FOXI1, FPR2, FRMPD4, FTL, GALNT8, GAP43, GH1, GJA4, GJB3, GNB3, GP5, GPI, GPR17, GPR18, GPR183, GRAP2, H2BC14, H4C6, HADHA, HBB, HDC, HERC3, HEXB, HIVEP3, HLA-DOA, HMGB2, HNRNPA1, HNRNPA2B1, HOXD11, HTR1B, ICOS, IDUA, IFNAR1, IFNG, IGLL1, IL3RA, IL5RA, IPO5, IRF6, ITGAX, ITGB4, ITIH4, JMJD6, KCNC3, KCNJ5, KHDRBS2, KIF22, KIF2A, KLF15, KLRG1, KRT5, LAD1, LAPTM4A, LAPTM4B, LGALS1, LSR, LTF, LY6D, MATN1, MBD4, MBTPS1, MGAT2, MGAT5, MGST3, MKRN2, MMP11, MMP28, MMRN2, MRTFA, MS4A2, MSR1, MUSK, MYBPC2, MYCT1, MYL1, MYO1F, NCKAP1, NCR1, NEK1, NFE2L2, NHEJ1, NMUR1, NPAT, NPHP4, NUCLEOLIN, NUMA1, PARN, PCNA, PCNT, PDE6D, PF4V1, PGLYRP1, PHF7, PKP1, PLS3, PNPLA2, PODNL1, POLR2E, POP5, PPIB, PPM1F, PPP2CA, PPP2R2A, PPWD1, PRB4, PRRC1, PSG11, PTGDR, PTGES, PTGIR, PTN, PURA, PWP1, QPCT, RAB3B, RALA, RASA2, RASL12, RETN, RHOD, RIPK4, RNASE3, RNF113A, ROBO4, RPL38, RPLP2, RPS6KC1, RRP8, S100A14, S100B, SACM1L, SAMSN1, SBF1, SCN5A, SCRG1, SDF2, SEC23IP, SLC16A1, SLC19A1, SLC29A1, SLC31A1, SLC5A2, SLITRK3, SMAD5, SMC6, SMCP, SNTB2, SOCS3, SON, SORCS3, SPATS2, SPEG, SPINT2, SPTAN1, STAR, SULT2B1, SVEP1, TACSTD2, TIE1, TKTL1, TMEM222, TNFRSF13B, TNXB, TPP1, TRAT1, TRIM27, TRIM28, TRPM6, TSPAN32, TSPYL1, TSSK1B, TTN, TUG1, UBE2G1, UPK3A, UTP6, VAPA, VPREB1, VPREB3, WDR18, XCL1, YIF1A, ZAP70, ZBTB32

Column: 13059_2017_1349_MOESM3_ESM.xlsx-xCell_signatures_txt-Unnamed_18
Caption: and innate immunity cells, hematopoietic progenitors, epithelial cells, and extracellular matrix cells (Additional file **3**)  The 489 cell type gene signatures. (XLSX 417 kb)
Genes (256): ADAT1, AFF2, AFTPH, AIMP1, AP1M2, APOA2, APOC1, APOC3, APOE, APOH, APPBP2, ARG1, ASAP2, ATF6B, C6orf120, CA14, CCL17, CCL4, CCR2, CD209, CD244, CD79A, CD79B, CD96, CDH18, CETN2, CHN1, CKM, CLDN5, CLEC10A, CLEC1A, CMKLR1, COL14A1, COL19A1, COL5A2, COL6A3, COL8A2, COPB1, COPS6, COX6A2, COX7C, CPA3, CPAP, CPB1, CRTAM, CRYBB1, CRYGC, CSE1L, CSF1, CSHL1, CSNK2A2, CTBP1, CTLA4, CTSK, CUEDC2, CUX2, CX3CR1, CXCR3, CXCR6, CYBB, CYC1, DAD1, DAXX, DCTD, DEPDC5, DHX8, DPP8, DR1, DSP, ECT2, EEF2, EIF3E, ELK4, EPHB2, EPX, ERAL1, ERF, ESR2, EWSR1, FABP6, FAM124B, FAM76A, FBXW11, FBXW4, FCRL2, FDPS, FDX1, FGFBP1, FIBP, FKTN, FLNC, FLT3, FPR3, FSHB, FTL, FXYD7, GABRQ, GAD2, GATA1, GEM, GGNBP2, GIMAP6, GJB4, GJB5, GNG3, GNLY, GOLGA3, GP1BA, GP5, GPR15, GPR25, GRB2, HCFC1, HCK, HES2, HEXA, HLA-DOA, HMBS, HNRNPA1, HNRNPH3, HPGDS, HRH4, HS3ST3B1, ICOS, IFT38, IGLL1, IL10, IL2RB, IL3RA, IL5, IL9, ILK, ITGA8, ITGA9, ITGB7, ITK, JUP, KANK3, KCNA5, KCNJ1, KCNK7, KCNN1, KDELR2, KLHL9, KLRD1, KLRG1, KRT5, KRT6A, KRT75, KSR1, LAIR1, LDHB, LGALS1, LPAR4, MANF, MAP3K9, MAPK12, MAPK14, MBNL1, MIOS, MNT, MPO, MS4A6A, MSL3, MST1R, MTMR3, MYBPC2, MYL11, MYL4, MYO9B, MYOZ1, NBR1, NCF4, NCK1, NDUFB1, NFATC4, NFE2L2, NGDN, NUDCD3, OMD, PARP2, PAX5, PCDH1, PFN2, PGF, PGLYRP1, PHF1, PI4KB, PKLR, PLCL1, PLXDC1, PNOC, PODNL1, POLA1, POLR2G, PPP2R5D, PRDM2, PRKG2, PSG11, PSMC5, PSMD10, PTK6, PTX3, QRSL1, RAB25, RAPGEF6, RBL2, RER1, RIOK3, RNASE2, RNH1, RPS6, S100B, S1PR2, SALL1, SDC2, SH2D3A, SIRPG, SIT1, SKI, SLC19A1, SLC1A2, SLC31A1, SLC45A2, SLC6A12, SNPH, SNUPN, SON, SP140, SSR4, SSTR3, STAB1, STAG3, STUB1, SUPT6H, SUPV3L1, TBX5, TIE1, TNFSF11, TNFSF18, TPO, TRADD, TRAT1, TRPM3, TRPM6, TSPAN32, TSPO2, TUT1, TXNL1, UBA5, VPREB3, ZBED2, ZBP1, ZCCHC8, ZNRF4, ZZZ3

Column: 13059_2017_1349_MOESM3_ESM.xlsx-xCell_signatures_txt-Unnamed_19
Caption: and innate immunity cells, hematopoietic progenitors, epithelial cells, and extracellular matrix cells (Additional file **3**)  The 489 cell type gene signatures. (XLSX 417 kb)
Genes (233): AGK, AGPAT4, AICDA, AKAP3, ANKRD55, AP1M2, APOC1, APOC3, APOE, ARG1, ARL8B, ASGR2, ATP6V1G1, ATP8B4, BAG3, BAHCC1, C19orf53, CCL18, CD164, CD209, CD79B, CEPT1, CHGB, CHRNA4, CIAPIN1, CLDN4, CLDN5, CNN2, CNTFR, COL13A1, COL6A1, COPS2, COX5B, COX7A1, CPA1, CPB1, CRTAM, CSF1R, CSN1S1, CSNK1A1, CTNNA1, CTRB2, CTSG, CX3CR1, CYBA, CYP11A1, CYP19A1, CYP27A1, DAXX, DDOST, DDX10, DES, DHX34, DIAPH1, DIPK2B, DLST, DNAJB1, DPAGT1, DR1, DUSP8, EIF2S2, EIF4G2, EIF5, EMCN, EMILIN1, ERG, F13A1, F2RL2, FAM124B, FBXL8, FCAR, FCRL2, FGF7, FGF9, FGFBP1, FGR, FLT4, FMO1, FN1, FNBP4, FTL, GABPA, GAP43, GDI2, GGA2, GIN1, GLE1, GNA15, GNG3, GOLGA4, GOT2, GP5, GPR15, GRM3, HADHB, HCRTR1, HDC, HERC3, HEXB, HK3, HLA-DOA, HMGB2, HNF1B, HPCA, HPGDS, HTR3A, HYAL2, ICOS, IGLL1, IK, IL10, IL17RC, IL18RAP, INPP5A, IPCEF1, IPO7, ITGA2B, ITGA9, ITGAL, KCNJ5, KCNMB1, KDR, KEAP1, KIF5A, KLRB1, KLRG1, KRT1, KRT6A, KRT6B, KRT6C, LAD1, LAMP1, LEPROTL1, LILRA5, LONP1, LRCH4, LY9, LYVE1, MAB21L2, MASP1, MBD4, MECR, MGAT2, MLANA, MMP17, MPHOSPH6, MPO, MRPS31, MS4A2, MYBPH, MYH1, MYH2, MYOD1, NAALADL1, NFE2L2, NGDN, NGLY1, NKG7, NMUR1, NPR1, NR2C1, NYX, OCRL, OLIG2, OSM, P2RX7, PDGFB, PDZK1IP1, PGK1, PGLYRP1, PHKG1, PI3, PLCB2, PLCG1, PLCL1, POLE2, POU4F2, PPP2CA, PRDM4, PRKN, PRTN3, PSKH1, PTP4A2, PTPN11, PURA, RAB25, RAG2, RALA, RARA, RBP1, REM1, RNGTT, RPL37A, RREB1, RRP1B, RUVBL2, SCRN1, SDAD1, SEC63, SELE, SERPINC1, SF3B5, SLC1A7, SLC6A12, SLC6A7, SNX2, SOCS3, SON, SOX15, SPAG8, STAC, STUB1, SUPV3L1, TBX21, TBX5, TCF3, TGM3, TMED1, TMEM39A, TMEM40, TNFRSF4, TRAF1, TRAT1, TREML2, TSPAN13, TTN, TULP4, WIPI1, WNT2, XCL1, ZBP1, ZBTB40, ZMYND11

Column: 13059_2017_1349_MOESM3_ESM.xlsx-xCell_signatures_txt-Unnamed_20
Caption: and innate immunity cells, hematopoietic progenitors, epithelial cells, and extracellular matrix cells (Additional file **3**)  The 489 cell type gene signatures. (XLSX 417 kb)
Genes (237): ABCF2, ABI1, ADAMTS8, AP1M2, APOC3, APOE, APOH, ARHGEF15, ATP8B4, AURKAIP1, BAAT, BAG2, C19orf53, CALCOCO2, CBX6, CCL22, CCL23, CD101, CD160, CD209, CD84, CEACAM1, CETP, CFH, CHRNG, CLDN3, COL5A3, COL6A2, COPA, COX6A2, COX7A1, COX7B, CPN1, CRHR2, CSF1, CSF3R, CSNK2A2, CXCL9, CXCR6, CYBB, CYP2A7, DAB2, DCTN1, DMWD, DNAJB1, DNAJB14, DR1, DRG2, DUSP8, DYNC1H1, E4F1, EBAG9, EIF4G2, ENO1, EPB42, EPO, ERH, ESD, FANCE, FBXL4, FBXW4, FCAR, FCER1G, FCN1, FCRL2, FGB, FGF12, FN3K, FOXP3, FST, FTL, GATA1, GCM1, GDF5, GDI2, GEM, GK2, GLO1, GLRA2, GNLY, GOLGA1, GP9, GPR18, GPR25, GRIA3, GRIK3, HACL2, HADHA, HADHB, HCCS, HES2, HEXA, HLA-DPB1, HMGN4, HOXD3, HPGDS, HRC, HRH2, HSD17B3, ICOS, IDUA, IFI6, IFNA2, IKZF4, IL10RA, IL3RA, IL5, IRF5, ITGA3, ITGA9, KCNJ14, KCNJ5, KEL, KIF3B, KIFC3, KLHL3, KLRB1, KRT1, KRT14, KRT6B, LAG3, LAMA5, LECT2, LILRA5, LRCH4, LY9, LYL1, MAPK12, MCF2, MCHR1, MCOLN1, MGST3, MMRN2, MOGAT2, MPL, MPZL2, MRPL12, MRPS2, MSL3, MTDH, MTIF2, MYBPC2, MYOG, NAA16, NCAPD3, NCK2, NDUFB1, NFE2L2, NPY5R, OBSCN, OGN, P2RX1, PABPC3, PARP11, PDE1B, PFDN5, PGLYRP1, PLCG1, POLR2A, POU3F1, POU6F1, PPL, PPP2CA, PRDM10, PRDM2, PRKCB, PSMD8, PSRC1, PTGIR, PTTG2, PWP1, RAG2, RELA, RETN, RFX2, RHD, RING1, RPL14, RPL8, S100A14, S100B, SACM1L, SCRG1, SDC2, SDCBP, SEMA6B, SERPINB5, SERPINC1, SERPINI2, SETD2, SFN, SGSM2, SIRPG, SLC24A1, SLC9A5, SMAP1, SNF8, SNTB2, SON, SOX18, SPCS1, SPN, STAP1, SULT2B1, SYN2, TBC1D16, TBC1D2, TBCC, TCEAL4, TCF21, TECPR2, TFAP2C, THAP3, TNFSF18, TOMM20, TOP1, TOR1A, TP73, TPP2, TRAF3IP3, TREM2, TSC1, TSLIG3A, TSPYL1, TUG1, UBE2Q1, UCP2, URB1, VCAN, VTI1B, VWF, YME1L1, ZAP70, ZNF154, ZNF263, ZNF264, ZNF471

Column: 13059_2017_1349_MOESM3_ESM.xlsx-xCell_signatures_txt-Unnamed_21
Caption: and innate immunity cells, hematopoietic progenitors, epithelial cells, and extracellular matrix cells (Additional file **3**)  The 489 cell type gene signatures. (XLSX 417 kb)
Genes (235): AKAP3, ANAPC13, AP3B1, APOE, APOH, ARHGAP15, ARHGEF1, ARSL, BCHE, BDH1, BHMT, CABIN1, CCL23, CD163, CD96, CDC14A, CHMP7, CHRM2, CLCNKB, CLEC1A, COL6A3, COPB1, COQ6, COX7B, CPSF4, CRIP1, CRMP1, CRYGA, CTBP1, CTBP2, CTNNBL1, CTRL, CXCL3, CYBB, CYC1, DCC, DCN, DCT, DDB1, DDX41, DEPDC5, DES, DIDO1, DNAJB1, DPT, DRG2, DYNC1H1, E4F1, ECT2, EHF, EIF4EBP2, EIF4G1, EPN2, EPRS1, ERG, ETV3, FBXO21, FBXW11, FCER1A, FCER1G, FCRL2, FDX1, FKBP2, FLOT2, FLT4, FMO1, FNTA, FOLR2, FOXC1, FZD9, GABBR1, GCNT2, GLB1, GNA13, GNG3, GOLGA4, GOT2, GPI, GPR3, GRIA3, GRM2, GRM6, GSTM5, H3C1, HACL2, HAS1, HCFC1, HDC, HES2, HEXA, HEXB, HLA-DOA, HNRNPM, HOXB2, HRC, HSP90B1, HSPA4, HSPA6, HYAL2, ICOS, IDE, IFNW1, IFT54, IL12B, IL5, ILF2, IMPDH2, INTS15, ITGA2B, ITGAL, ITGB3, ITK, KALRN, KANK3, KCNK13, KCNN3, KIF22, KLRD1, KLRG1, KRT14, KRT16, KRT75, LAIR1, LAPTM4A, LDHB, LIMK2, LONP1, LPAR4, LRP2BP, LRPPRC, LTA, LTC4S, MAP3K3, MARCO, MATN1, MED31, METAP2, MMP8, MPL, MPO, MRPS27, MSR1, MT2A, MYCT1, NCR1, NDUFB7, NFATC4, OLFML2A, OMG, P2RY14, PAX5, PAX8, PCDHGC3, PDZK1IP1, PEX19, PFN2, PIKFYVE, PKP1, PLCL1, PLXDC1, PODNL1, POU2F1, POU6F1, PREB, PRF1, PRKG2, PRSS8, PSD, PSMD2, PTGER1, PTPN7, PYHIN1, R3HDM1, RAB25, RAB8A, RAG2, RAPSN, RBM5, RFC2, RGS1, RNF41, ROBO4, ROM1, RPN1, RPS14, RRAS2, RRM1, RWDD3, RXRB, S100B, SAMSN1, SETD2, SFPQ, SGCA, SH2D1A, SLAMF8, SLC16A1, SLC19A1, SLC25A44, SLC4A5, SPIB, SSR1, STAR, SUPV3L1, TACSTD2, TBCC, TBX21, TCEAL4, TCTN3, TFAP2C, TFDP1, TIE1, TLR7, TMEM147, TMEM40, TOR1A, TPP2, TRAF3IP3, TRAT1, TRO, TXN2, UBA5, UBE2B, USP16, USP36, USP4, USP7, WFDC1, WWP2, XPOT, YAP1, ZKSCAN3, ZMYM1, ZNF264, ZNF701

Column: 13059_2017_1349_MOESM3_ESM.xlsx-xCell_signatures_txt-Unnamed_22
Caption: and innate immunity cells, hematopoietic progenitors, epithelial cells, and extracellular matrix cells (Additional file **3**)  The 489 cell type gene signatures. (XLSX 417 kb)
Genes (223): AAK1, ACTR1A, ADM2, ANKRD55, APH1B, APOH, ARPC1A, ARSL, ASGR1, ATP6AP2, ATP6V0D1, BCL2L11, CCL24, CD226, CD244, CD96, CEACAM1, CFB, CFI, CHRNA2, CIITA, CILP, CLDN5, COL5A3, COL8A2, CORIN, COX8A, CPAP, CRYBA4, CSF2RB, CTLA4, CTNNBL1, CX3CR1, CXCR3, CYBA, CYP19A1, CYP2A7, DAB1, DGKB, DHX34, DIO2, DLX4, DOC2B, DOLK, DSTN, DUSP11, DVL1, DYNC1LI2, ECT2, ELK1, ELK4, EMD, EPCAM, EPRS1, ESS2, EXOSC5, FCER1G, FCN1, FDX1, FEN1, FEZ2, FGFBP1, FGL2, FLT1, FNBP4, FOLR2, FOLR3, FOXC2, FOXD1, FOXP3, FRMPD4, FST, FTO, G0S2, GABRA1, GABRA4, GDF2, GGA2, GIPR, GJB1, GLUD1, GNLY, GPR17, GPR171, GRIA1, GRIK3, GUCY2D, GYG1, H3C1, HADHB, HAND2, HAS1, HAUS3, HCRTR1, HDLBP, HEXA, HEXB, HK3, HNRNPA0, HNRNPL, HTR3A, IK, IL17A, IL1A, IL21R, IL2RA, IL5, INSL3, INSM1, IPCEF1, IRF4, ITGA2B, ITGA9, JAK3, KCNJ5, KCNK10, KCNK7, KCNMB1, KCNN3, KRT1, KRT16, KRT17, KSR1, LAG3, LAMA5, LMTK2, LTK, LYL1, M6PR, MAPK12, MASP1, MBD4, MKRN2, MMADHC, MMP19, MOG, MPO, MRPL12, MRPS31, MS4A6A, MSL3, MYBPC1, MYBPH, MYOF, NACA, NCR1, NDFIP1, NDUFA8, NFKB1, NMUR1, NNAT, NOL9, NOTCH4, NPM1, NQO1, PCDH12, PEX12, PHF20L1, PHKG1, PLA2G4A, PPM1B, PPP2CA, PRKACG, PRKAG1, PRKG1, PRTN3, PTK6, PTPN4, PTPRC, RAB25, RAB5B, RAD9A, RAPGEF1, RAPGEF6, RASIP1, REM1, RFC5, RGS9, RNASE2, RNF34, ROS1, RPE65, RPL38, S100A14, S100A2, S100A6, SDS, SELPLG, SERPING1, SETD1B, SF3A3, SLC35A2, SMC5, SMC6, SNPH, SS18L2, SSTR3, STX8, SUB1, TACO1, TACR3, TACSTD2, TCL1A, TCOF1, TEK, TFCP2, TMEM184B, TMEM40, TNFRSF4, TOP2A, TRADD, TRAF1, TRAP1, TRO, TSHB, TSHR, TUB, TULP4, UBE2D1, XPOT, XRCC2, ZFC3H1, ZNF200

Column: 13059_2017_1349_MOESM3_ESM.xlsx-xCell_signatures_txt-Unnamed_23
Caption: and innate immunity cells, hematopoietic progenitors, epithelial cells, and extracellular matrix cells (Additional file **3**)  The 489 cell type gene signatures. (XLSX 417 kb)
Genes (218): AAAS, AAK1, ACD, ADAM12, ADNP, AGK, ALDH1A2, AMZ2, ANKRD55, AP1M2, ARHGEF1, ARHGEF5, ARSL, ASGR1, BAG2, BEST1, BHMT, C1R, CA5B, CCR6, CDK5RAP1, CFAP298, CIITA, CLDN6, COL13A1, CRYBB1, CSTF2T, CTSG, CXCR6, CYBB, CYP17A1, DACH1, DAD1, DCN, DGKG, DHX16, DIPK2B, DNTT, DPF2, DPT, DPYSL3, ECT2, EDNRB, ELN, ELP3, EML3, EPRS1, ERCC4, ERGIC3, ERN1, FANCE, FCER2, FDX1, FGR, FLNC, FLT1, FLT4, FNBP4, FOLR2, FPR2, FPR3, GABRB2, GAD2, GATA1, GGPS1, GJA4, GK, GLE1, GLT8D1, GOLGA1, GOLGA3, GOLGA4, GPR15, GRIA3, GRM2, H2AZ1, H4C6, HADHB, HCFC1, HDAC1, HDLBP, HELZ, HIC1, HK3, HMGCL, HOXD3, HS3ST2, IBSP, ICMT, IFNW1, IFT54, IGFBP2, IL10RA, IL18RAP, IL1B, IL24, IL5RA, INHBC, INPP5B, ITGAL, ITK, KARS1, KCNQ2, KCTD5, KDM6B, KDR, KIF2A, KRT1, KRT17, LAD1, LAIR1, LHX1, LILRB4, LPAR4, LSR, LTA, LY86, LY9, MAB21L2, MAP3K9, MCM4, MCM9, MDH1, MDN1, MED31, MEFV, MSR1, MST1R, MTIF2, MUSK, MYBPC2, MYH11, MYOM1, NAA16, NACA, NCKAP1L, NDUFS8, NPY2R, NTRK1, NUDCD3, NUP98, OBSCN, OLIG2, OSM, P4HB, PCGF3, PEX2, PFN2, PGLYRP1, PJA2, PLD2, PLXDC1, PNP, POP5, PRKG1, PRL, PRMT3, PRSS8, PTGDR, PTGIR, PTPRCAP, PYGM, PYHIN1, RAB25, RAB8A, RAD23B, RASA2, RBL2, RBM34, RRM2, S100A12, S100A14, SCNN1A, SCNN1D, SEC24A, SEMA6B, SERPINB10, SERPINC1, SFPQ, SGCA, SH2D1A, SIPA1L3, SLAMF1, SLC2A2, SLC6A7, SNPH, SOX15, SOX18, SP140, SPCS1, STAB1, STAG3, SYN3, TBC1D5, TBX5, TCOF1, TGOLN2, TIE1, TMEM39B, TNFRSF4, TNFSF11, TOMM7, TOP2B, TOX4, TRIM32, TTN, TUBG1, UAP1L1, VWF, WBP11, WDFY3, WNT1, XRCC2, YAP1, ZAP70, ZBP1, ZFPL1, ZNF471

Column: 13059_2017_1349_MOESM3_ESM.xlsx-xCell_signatures_txt-Unnamed_24
Caption: and innate immunity cells, hematopoietic progenitors, epithelial cells, and extracellular matrix cells (Additional file **3**)  The 489 cell type gene signatures. (XLSX 417 kb)
Genes (208): ABCA6, ABTB2, ADAM12, ADAM20, APPBP2, ARHGEF1, ASGR1, BAAT, C19orf53, C4BPA, CBY1, CCNB2, CD101, CD180, CD96, CDC50B, CDK10, CLDN5, CNR2, COPS6, CRABP2, CRTAM, CSHL1, CXCL9, CXCR3, CYP19A1, DAB1, DCTPP1, DDX24, DDX3X, DEFB1, DGKB, DHX8, DLEC1, DNM1, DPF3, DPYS, DUSP2, EEF1D, EIF4G2, ENO1, ERBB3, EVC, EXOSC5, FDX1, FGF7, FLT4, FN1, FNDC3A, FPR2, FPR3, FTL, FXYD7, GABPB1, GABRG2, GALNT3, GK2, GLO1, GMPR, GOLGA4, GPR171, GPR4, GRIK1, GTF3C1, GYG1, GYPA, HCRTR1, HDC, HELZ, HEXA, HIF1A, HINT1, HMGCL, HNRNPM, HPS1, HRC, HS3ST2, HTT, HYAL2, IBSP, ID1, IFNB1, IFT38, IGFBP3, IL17A, ILF2, ITGA2B, ITGA6, ITGAX, ITIH4, JAK3, KCNA5, KCNJ14, KCNN3, KCNQ3, KLHL9, KRT1, LAD1, LAMA3, LAMP1, LCN1, LCP2, LEPROTL1, LGALS1, LMOD1, LPAR3, LRRC36, LSM5, LYVE1, MAP3K3, MED13L, MICB, MIER2, MMP17, MMRN2, MPL, MT2A, MTRF1, MYBPC1, MYBPH, MYL4, MYO7A, NCR1, NFYA, NOL9, NPR1, NUBP1, NUDC, OSBP, P2RX7, PADI4, PDCD1, PDCD6IP, PDZK1IP1, PFN1, PI3, PIGF, PLXNB3, PNN, PODNL1, POU6F1, PRDM4, PRDX1, PRDX4, PRDX6, PREB, PRKG1, PRPH2, PRRG2, PTK6, PTTG2, RAE1, RAPGEF6, REC8, RGS1, RNH1, RNMT, ROBO4, RXRG, S100A14, S100PBP, SDF2, SDS, SERPINC1, SERPING1, SGCG, SIRPG, SLC12A1, SLC5A5, SLC6A12, SMARCA4, SON, SORCS3, SPI1, SPINT1, SPTAN1, SRPRB, STAP1, SULT2B1, TBC1D16, TBX21, TCF20, TCF21, TECPR2, TESK1, TGM3, TMEM11, TMEM50A, TNFRSF13B, TOMM20, TPSAB1, TRAF3IP3, TRIM25, TRIM27, TRMT112, TXNL4A, UBAP2, VSIG4, WASL, XCL1, ZBTB11, ZBTB40, ZNF154, ZNF16, ZNF426, ZNF609, ZNF750, ZNF76

Column: 13059_2017_1349_MOESM3_ESM.xlsx-xCell_signatures_txt-Unnamed_25
Caption: and innate immunity cells, hematopoietic progenitors, epithelial cells, and extracellular matrix cells (Additional file **3**)  The 489 cell type gene signatures. (XLSX 417 kb)
Genes (203): ACAP2, ACBD3, ACD, ADAMDEC1, ALG8, ANKRD55, ARHGEF15, ASCC1, ATF6, ATXN10, ATXN7, B3GALT5, BAAT, BAG3, BHMT, BUD31, C1R, C2, C5, CBY1, CD180, CD96, CELA2A, CERT1, CHMP7, CIITA, CLEC10A, CLEC5A, CNKSR1, COL5A3, CORO2A, COX6A2, CUBN, CUEDC2, CYBA, CYP21A2, DDX24, DEFA6, DGKG, DLG2, DNAJB14, DPF3, DPYSL3, DR1, DSP, EIF2B2, ELL, ELN, ELP3, EPN2, ERCC1, ERF, ESR2, F13A1, FAP, FASTKD2, FKBP15, FNBP4, FPR2, FST, FTL, GAD1, GATA6, GDF5, GDI2, GIPR, GJA4, GLG1, GMFB, GNAL, GNAT2, GNLY, GP1BA, GPI, GRM4, GTF3C1, GYG1, GYPB, GZMH, HAND2, HCK, HDAC1, HEXA, HEXB, HIF1A, HLCS, HMGB2, HNRNPH3, HOXD3, HPCA, HSPA4, HTR2B, ICOS, IDUA, IGFBP5, INPP5B, INSM1, INTS5, IPO5, ISLR, ITGA9, ITGAX, ITGB4, ITK, KCNJ5, KCNN3, KIFC3, KLC1, KRT6C, LAMA3, LAMB3, LILRB4, LIMS1, LTC4S, MAB21L2, MAPK13, MGAT5, MINPP1, MMP28, MNDA, MORC2, MPO, MTF1, MTG1, MTHFD2, MYBPC2, MYCT1, MYF6, MYO16, MYO1F, MYOF, NAA16, NDUFB3, NEK2, NME3, NOTCH4, NPM1, NSD2, NUDT9, P2RX1, P2RX7, P2RY10, P2RY14, PAX5, PCIF1, PLAGL2, PLCG1, POLR3E, PPP2CB, PRDM2, PRG2, PRL, PRMT3, PRP4K, PSD, PSMA2, PTGIR, PWP1, RBM39, RPL38, RPN1, RPS6KB1, RPS6KC1, RRH, RYK, S100A6, SERPINC1, SHANK1, SIGLEC8, SLC25A12, SLC6A11, SLN, SNAPC2, SNRPD1, SON, SPN, SRY, ST14, ST8SIA2, SUPT6H, SUPV3L1, TADA2A, TAL1, TBX4, TCF21, TCL1A, TFCP2L1, TGM3, TNXB, TPO, TSLIG3A, TSPAN32, TUT1, USP6, VCAN, VIM, VWF, WWP2, ZBTB39, ZKSCAN3, ZMYND11, ZNF444, ZNF446

Column: 13059_2017_1349_MOESM3_ESM.xlsx-xCell_signatures_txt-Unnamed_26
Caption: and innate immunity cells, hematopoietic progenitors, epithelial cells, and extracellular matrix cells (Additional file **3**)  The 489 cell type gene signatures. (XLSX 417 kb)
Genes (201): AFTPH, AKAP4, AKAP6, AKR7A2, ATXN7, BAAT, BHMT, C4BPA, C6, CCL1, CCR2, CCR9, CD96, CIITA, CLEC4E, CLPP, COL14A1, CPA2, CXCR3, CYFIP1, CYP11A1, DAZL, DCN, DCTPP1, DEF8, DEFB1, DLGAP5, DNAJB1, DYNC1I1, DYNLRB1, EDC4, EDN2, EDN3, EFNA2, EIF4E2, ETF1, ETV5, FAM107A, FBLN2, FBXL5, FBXO21, FCAR, FKTN, FPR3, GDF5, GFI1B, GIMAP4, GLB1, GLE1, GLI2, GMIP, GNAO1, GNB1, GNG5, GOLGA4, GPD1, GPN3, GPR171, GPR183, GPR52, GRM6, GRSF1, GUCA1A, GYPE, GZMA, GZMH, HES2, HIBCH, HIPK1, HK3, HLA-DRA, HNRNPA1, HNRNPU, HOXD3, HPS1, HSD17B3, HSP90AB1, HTR2A, HYAL2, IDUA, IFITM2, IGF1, IL24, ILF2, IREB2, ITGB6, KANK3, KCNK7, KCNN3, KDR, KLRG1, KRT1, KSR1, LAMA4, LAMB3, LMTK2, LPO, LY6D, LYL1, MARK3, MAST1, MC4R, MED17, MIF, MLLT3, MMP9, MMRN1, MPL, MS4A5, MUSK, MYBPH, MYH1, MYO1F, MYOZ2, NCAPH, NDUFS6, NFE2L2, NKG7, NMUR1, NOVA2, NTHL1, NUDCD3, NUP98, OAT, OBSCN, PAK2, PAX5, PDCD11, PIP4K2B, PNOC, POP5, POU6F1, PPP2R5D, PRDM11, PRDX1, PRRG2, PRX, PSMA4, PSMA6, PSMD10, PURA, PYHIN1, RAC1, RETREG3, RGS13, RIPOR1, RNF2, RPS21, RPS6KC1, RRS1, RXRB, S100A10, SEC24A, SERP1, SERPINB10, SERPING1, SETD1B, SGCD, SGSM2, SLC12A4, SLC25A32, SMAD2, SNED1, SNX1, SP140, SPINT2, SPTA1, ST8SIA2, STAG2, SUPV3L1, SUV39H1, TBX1, TBX5, THBD, TMEM59, TNFRSF12A, TNFRSF4, TNFSF18, TNNC2, TNPO1, TPP2, TPR, TPT1, TRAT1, TRPC4AP, TSGA10, UBASH3A, USP16, USP36, USP47, USP7, VAPA, VPREB1, VPREB3, VSIG4, XPO1, XPOT, YAF2, YME1L1, ZBED2, ZNF239

Column: 13059_2017_1349_MOESM3_ESM.xlsx-xCell_signatures_txt-Unnamed_27
Caption: and innate immunity cells, hematopoietic progenitors, epithelial cells, and extracellular matrix cells (Additional file **3**)  The 489 cell type gene signatures. (XLSX 417 kb)
Genes (195): ACSL3, AGFG1, AMOTL2, ARHGEF15, ATP2C1, ATXN2, BAG3, BHMT, C1R, C4BPB, C5, C8A, CCL13, CCL7, CCL8, CD101, CD180, CD200, CD93, CD96, CDT1, CEPT1, CFP, CHMP2A, CHMP7, CLCA2, CLEC5A, CNIH4, COPS7A, CPB1, CRTAM, CSRP3, CSTF2T, CXCR3, CYSLTR2, DAD1, DCHS1, DCT, DDX31, DEF8, DIO2, DIPK2B, DLG2, DPP6, DYNLT1, EIF3E, EIF4G2, ELF3, EYA3, FBN1, FCAR, FCER1G, FEZ2, FGF7, FGL2, FKBP15, FOXP3, GDF3, GDF5, GIN1, GNAS, GNG3, GNLY, GOLGA3, GOT2, GPD1, GPR15, GRB2, GZMA, GZMB, H2BC3, HACL2, HAS1, HAUS3, HBB, HEXA, HEXB, HLA-DRB1, HMGA2, HMGN4, HNRNPD, HSPA6, HSPB6, HTR1B, HTR2B, HUWE1, ICOS, IFNAR1, IL10, IL5, INHBC, ISLR, ITGAX, JAG2, KCNN1, KDM6B, KDR, KLF15, KRT6C, LAIR1, LAMC2, LCP2, LEPROTL1, LGALS1, LOXL1, LPAR3, MAGEB1, MAN2A2, MAP3K9, MAPK3, MELK, MFN1, MLLT1, MORF4L2, MPO, MRPS11, MTMR3, MTR, MYBPC1, MYF6, MYH2, MYO16, NCK2, NDUFB2, NFKB1, NKAPD1, NOL12, NR2C1, NUDCD3, NUP210, NUP50, OLIG2, OSM, P2RX7, PAX2, PAX5, PCNA, PGAM2, PIGF, PIK3R2, PLEKHM2, PLXNB3, PNN, POLR1G, POU2F2, PPP1CA, PRDM10, PRSS8, PSD, PTPN12, RAB3IL1, RAG2, RAPGEF6, RBBP7, RNF121, RPL38, RRAS2, S1PR4, SCARF1, SERPINB5, SERPING1, SF3B4, SFN, SGCG, SH3GL1, SOX15, SPTAN1, SSNA1, STATH, TAF10, TBCC, TCF21, TCF3, TCL1A, TCL1B, TEK, TMEM40, TNNI1, TPO, TRAF1, TREM1, TRH, TSBP1, UBN1, UBXN4, USO1, VENTX, WDFY3, XPC, ZC3H13, ZMYND11, ZNF155, ZNF221, ZNF239, ZNHIT3

Column: 13059_2017_1349_MOESM3_ESM.xlsx-xCell_signatures_txt-Unnamed_28
Caption: and innate immunity cells, hematopoietic progenitors, epithelial cells, and extracellular matrix cells (Additional file **3**)  The 489 cell type gene signatures. (XLSX 417 kb)
Genes (189): ABTB2, ACTR1A, ADAMDEC1, ARL6IP4, ASPN, ATP8B3, C1R, C1S, C5, C6, C8B, CCL17, CCL22, CCN4, CD209, CDK10, CFAP298, CIAO3, CLEC5A, CSN1S1, CUBN, CUEDC2, CXCR2, CXCR6, DCHS1, DDOST, DNAJC7, DPYSL3, DSP, DYNC1I1, EIF3G, ENPEP, ENTR1, ERH, FABP3, FCN1, FCN2, FCRL2, FGFBP1, FGG, FKBP15, FOXC2, FRS2, FRS3, FSHB, GGA2, GINS1, GPM6A, GPR4, GRSF1, GSTO1, GTF3C1, GYG1, GZMB, GZMK, H2BC13, H2BC14, HADHA, HAUS3, HBD, HDLBP, HERC3, HEXB, HLA-F, HNRNPA0, HOXA5, HSF4, HYAL2, ICOS, IGF2BP3, IL10, IL12B, IL3RA, ITGA2B, ITGA9, ITGAX, ITIH3, ITK, JAK3, KCNC3, KCNJ1, KCNJ10, KCNJ15, KCNQ2, KRT10, LAMP1, LAPTM4A, LEPROTL1, LIN28A, LIN7C, LTB4R2, LTC4S, LUM, MAPK13, MAPK3, MAX, MBTPS1, MED13L, MFN1, MGAT5, MIF, MLANA, MMP17, MMP9, MMRN1, MMRN2, MRTFA, MS4A2, MTG1, MTIF2, MYBPC2, MYH1, MYH6, MYOZ2, N4BP3, NCK2, NEUROD2, NFATC4, NFKB1, NKG7, NMUR1, NOP53, NOTCH4, NRBF2, NTRK1, P2RX1, P2RX7, PDCD2, PEX19, PHKG1, PHKG2, PIWIL2, PKLR, PKP1, PNOC, PPRC1, PRDM2, PRF1, PRG2, PRTN3, PSMD8, PTGES, PTTG2, RAB3GAP1, RABGEF1, RAPGEF1, RBM5, RECQL4, RELB, RFC2, RHOF, RNASE2, RNF7, RNH1, RPL38, RPS16, SERPING1, SETD5, SIM1, SIRPG, SLC6A4, SP140, SPIB, SSR1, STAP1, SULT2B1, SYN3, TBL2, TERT, TFCP2L1, TFDP1, TIE1, TNFRSF4, TNFSF11, TNNT2, TPO, TPP2, TSC1, TSPYL1, TUT4, UCP3, VPREB3, WDR33, XPOT, YLPM1, ZBTB1, ZC3HAV1, ZNF219, ZNF771

Column: 13059_2017_1349_MOESM3_ESM.xlsx-xCell_signatures_txt-Unnamed_29
Caption: and innate immunity cells, hematopoietic progenitors, epithelial cells, and extracellular matrix cells (Additional file **3**)  The 489 cell type gene signatures. (XLSX 417 kb)
Genes (189): ACAP2, ADAM20, ADAM21, ADAMDEC1, ADAT1, ADI1, AP1M2, ARHGAP15, ARHGEF15, ASAP2, ATP1B4, ATP6V1H, BCL2L11, C1R, C1S, C2, C6, C8A, C8G, CCDC198, CCL18, CCL8, CD93, CDC14A, CEP250, CLDN5, CLEC1A, CORO2A, CRTAM, DNASE1L2, DOLK, DPP6, DUSP2, EDA2R, EFNA2, EIF2B2, EPN2, ESD, FABP6, FAM193B, FCRL2, FGF8, FGR, FIBP, FLNC, FMO2, FNBP4, FSHB, FXYD3, GDF10, GGA2, GPR171, GRIA2, GTF2H1, GZMH, GZMK, GZMM, H2AX, H2BC17, H3C1, HCK, HDLBP, HES2, HIF1A, HMBS, HOOK2, HOXA7, HRH4, HSPA4, HSPA6, ICOS, IFI16, IFI6, IPO5, ITGAE, JOSD1, KARS1, KCNJ1, KCNJ5, KCNMB1, KCNQ3, KDM3A, KDR, KIF20B, KIF26B, KIF2A, KRT2, KRT5, LAMB4, LAMP1, LEMD3, LEP, LGALS1, LYL1, MAPK13, MEA1, MEST, METTL9, MGST3, MIP, MRPL12, MSL3, MYBPH, MYCT1, MYH2, MYH7, NAGPA, NCAN, NCK2, NFKBIL1, NFRKB, NGLY1, NNAT, NOVA2, NPLOC4, NUCLEOLIN, NUDT9, NXF1, OSBP, OSM, PAX5, PFDN1, PGK1, PGLYRP1, PIK3CG, PIKFYVE, PLXDC1, POLE2, POLR3E, POU2F1, POU4F2, PRDM4, PRKG2, PRPSAP1, PSMA2, PTGER1, PTGER3, PTGIR, RAB1A, RAB25, RAB3D, REC8, RNASE2, RNASE3, RPS21, S1PR2, SACM1L, SEMA3F, SERP1, SERPINB5, SIGLEC8, SIPA1L3, SIT1, SLC1A2, SLC29A1, SLC6A13, SLTM, SMG5, SNUPN, SNX17, SOX14, SPAG16, STX4, SYPL1, TAOK3, TBX5, TCF21, TMED9, TNFRSF4, TNK1, TNKS2, TOP2B, TPO, TRAT1, TREM1, TROAP, TSPAN32, TXNDC9, UBP1, UGP2, USP4, VIM, VPREB1, WDR18, WDR43, WDR45, ZAP70, ZNF324B, ZNF609

Column: 13059_2017_1349_MOESM3_ESM.xlsx-xCell_signatures_txt-Unnamed_30
Caption: and innate immunity cells, hematopoietic progenitors, epithelial cells, and extracellular matrix cells (Additional file **3**)  The 489 cell type gene signatures. (XLSX 417 kb)
Genes (185): ACAP1, ADAM18, ADAM21, AFF2, ALG5, ASTE1, ATP6V1H, C1S, C2, C4BPA, C8A, C8B, CACNA1G, CCL1, CCL22, CD180, CDC14A, CDHR1, CGGBP1, CHST5, CIAPIN1, CLCA4, CLEC3B, CLEC4E, CNKSR1, COPS2, COX7A2L, CUL7, CYLC2, DIDO1, DPAGT1, DPEP2, DUSP11, EBF2, EIPR1, ELOC, EMCN, EPHA3, F2RL2, FABP3, FABP7, FAP, FBXL8, FN1, FNTA, FOLR2, FPR2, GCNT2, GGNBP2, GJB4, GLT8D1, GMIP, GOLGA3, GOLGA4, GPATCH8, GPR171, GRID2, GZMA, GZMM, H3C3, HAND2, HAUS3, HEYL, HIC1, HIF1A, HIPK1, HIVEP3, HLA-DQA1, HMGB2, HMOX2, HOXA10, HRH4, HSPA4, HTR2B, ICOS, IDE, IFI27, IKZF1, IKZF3, IL26, INTS5, KANK3, KCNJ14, KCNJ5, KIF22, KLC1, KRT19, KRT6A, LAIR1, LCN1, LSM14A, LTBR, LY6D, LYL1, M6PR, MAP2K1, MEFV, MFAP4, MLC1, MLLT1, MMRN1, MPHOSPH6, MRPL24, MS4A4A, MSR1, MSTN, MTHFR, MTMR2, MTR, MYF6, MYH6, MYL1, MYL6, NCK2, NCR1, NMUR1, NPY, OMD, P2RX1, P2RY13, PABPC3, PCGF3, PGR, PKP1, PLCB2, PLEC, PLXDC1, PLXNB3, PRG2, PRKCB, PRMT3, PRSS8, PSMA4, PSMA6, PSMB7, PTGDR, PTRH2, RAB8A, RALA, RARA, REC8, RENBP, RNF121, RPL5, RPRD2, RPS11, RPS3, RRAS2, S100A14, SCNN1D, SEC61A1, SERPINA6, SETD1B, SH2D3A, SHC1, SLC17A4, SLC35A2, SLC39A1, SLC66A1, SLC6A12, SORCS3, SPAG9, SSR2, STAP1, TBX21, TERT, THAP10, TKTL1, TMEM40, TNFRSF13B, TNFRSF4, TRADD, TRAT1, TRIM27, TRIM32, TRIOBP, TTLL5, UBASH3A, USF2, USP36, USP6, VWF, ZAP70, ZNF200, ZNF35

Column: 13059_2017_1349_MOESM3_ESM.xlsx-xCell_signatures_txt-Unnamed_31
Caption: and innate immunity cells, hematopoietic progenitors, epithelial cells, and extracellular matrix cells (Additional file **3**)  The 489 cell type gene signatures. (XLSX 417 kb)
Genes (184): ADAT1, AHCTF1, AKAP6, AP1M2, ASTE1, B3GNT3, BCAS2, BCL10, BTN2A1, C1orf116, C4BPA, C4BPB, C8B, C8G, CAND2, CCL23, CCL7, CD93, CDC14A, CDO1, CFH, CIITA, CLCA2, COMMD9, COPS6, CXCL9, CYP2A7, CYSLTR2, DDX31, DNAJB1, DRD4, ESS2, EXOC1, F9, FABP6, FBLN2, FGB, FGF9, FOXP3, FPR2, FUBP1, FXYD3, FXYD7, G6PC1, GABPA, GDF10, GDF5, GGA2, GIMAP6, GJB1, GMPPA, GNLY, GREB1, GRIK1, GRSF1, GZMB, H3C1, H4C3, HAND2, HCK, HIPK1, HLA-A, HOXA11, HPS1, HRC, HRH2, HS3ST2, HSPA8, HSPB6, IARS1, IFI35, IL2RA, IRF4, ITGB1BP2, KCNK13, KCNQ4, KDM6B, KDR, KIF3B, KIFC3, KLHL3, KPNA2, KRT6B, KTN1, LAMP1, LEPROTL1, LGALS1, LIMS1, LIN7C, LONP1, LTB4R2, LTC4S, LYL1, MAP3K3, MAPK3, MCHR1, MEFV, MEIS2, MGP, MLC1, MMP17, MMP19, MMP25, MTCH1, MYH1, MYH7, MYL12B, MYL2, MYL6, MYO16, NAA16, NARS1, NCK2, NDFIP1, NDUFA8, NFATC4, NMI, NPTX1, NTRK1, OFD1, OGN, P2RY10, PAFAH1B2, PAK2, PCDHGA11, PGK1, PIK3CG, PNMA2, PNOC, PRDX4, PRDX6, PRG4, PRKCB, PSMC5, PTGIR, PTPN4, PVR, PYGM, RAB14, RAG2, RENBP, RGS13, RHD, RPL15, RPS16, RPS24, S100A12, S100A2, SCAMP3, SCARF1, SERBP1, SIT1, SLAMF8, SLC11A1, SLC12A4, SLC17A1, SLC30A4, SLC35A2, SLC6A13, SNPH, SNX2, SOX18, STAP1, STARD7, STK11, STX18, TBC1D13, TBC1D17, TBX21, TMEM39A, TMUB2, TRAF3IP3, TRAT1, TREM1, TRPM3, TSPAN32, TYROBP, UBAC1, UBN1, VPREB1, WNT2, XPNPEP2, ZNF207, ZNF629

Column: 13059_2017_1349_MOESM3_ESM.xlsx-xCell_signatures_txt-Unnamed_32
Caption: and innate immunity cells, hematopoietic progenitors, epithelial cells, and extracellular matrix cells (Additional file **3**)  The 489 cell type gene signatures. (XLSX 417 kb)
Genes (178): AKR7A2, ANGPTL7, ANKRD55, ARFRP1, ARPP21, BAG2, BMP10, C4BPB, C5, C8G, CAND2, CCL7, CCL8, CD244, CDC14A, CDC40, CEBPA, CIRSR, CLEC1A, CNKSR1, COG2, CYP2C19, DHX16, DHX32, DLEC1, DNAJA1, DPY19L4, DRD5, EDC4, EIF6, ELOC, ERAL1, F13B, FAM76A, FBN1, FBXL7, FBXL8, FGF12, FGF9, FGFBP1, FN3K, FOXC1, FOXP3, GALR1, GCC1, GK, GLUD1, GPR137, GPR171, GPR3, GRIA3, GRM1, GZMK, HADHA, HAMP, HDLBP, HERC1, HK3, HLCS, HNF1B, HOXB2, HSPA8, HYAL2, ICMT, IDH3B, IFT46, IL17RC, IL21R, IL2RB, ISLR, KCNN3, KDELR1, KDM3A, KEL, KLF1, KRT14, LAMP1, LDHB, LILRA1, LUZP1, MAP3K9, MBOAT7, MGAT5, MLF1, MLH3, MMP19, MNDA, MPL, MRTFA, MS4A4A, MS4A6A, MSR1, MTF1, MYH2, MYL1, MYL11, MYL3, MYLK, NAP1L4, NCK2, NDUFA8, NDUFS8, NEDD8, NFKBIL1, NHEJ1, NRBF2, NSMAF, NUBP1, OSBP, P4HB, PAPPA2, PCDH8, PHF20L1, PIK3R2, PLCB2, PLCL1, POU2F2, PRMT5, PRPSAP1, PRSS8, PRTN3, PTPRA, PWP1, RAB25, RALA, RB1, RBBP7, RELA, RIC3, RNASE2, RNF41, ROBO4, RPP38, RPUSD2, RRM1, RXRB, RYR3, S100A8, SASH3, SCAMP1, SERPINA6, SERPINI2, SIPA1L3, SLAMF1, SLC66A1, SMAD2, SMAD5, SNRPF, SNX17, SNX2, SOX15, SP110, SPIB, SRRM2, STX4, TBX21, TCF20, TCL1A, TCL1B, TMEM70, TNFSF18, TNPO1, TNXB, TRADD, TSPAN1, TYROBP, UBA3, VAMP8, VPREB3, XPNPEP2, YAF2, YIPF1, ZBTB11, ZFPL1, ZMYM4, ZNF197, ZNF750, ZNHIT6
